Paper: PMC9040132
Gene lists read by software from the paper's tables and supplementary files (Rummagene). Names were converted to human gene symbols, whatever the organism studied; row order is not kept.

Column: main.nxml--Number_of_carbon_C
Caption: important SCFA, their types, common and synthetic names, and sources are also listed in **Table 1**  Important short chain fatty acids, their types, common and synthetic names, and sourcesC1C2C3C4C5C6
Genes (5): C4A, C3, C5, C6, C2
